Gene lists read by software from the paper's tables and supplementary files (Rummagene). Names were converted to human gene symbols, whatever the organism studied; row order is not kept.

Genes (21): TRIM67, IL33R, TRPM2, RARRES2, SIGLEC6, SLX4, CXCR1, SERPINE1, MMP8, PLEC, MX1, TUFM, TNRC6B, MAP3K1, NOD1, C9, CLEC4M, SCN5A, IL1R1, KLRG1, TRIM42
Column: Data_Sheet_2.docx-3-Innate_immunity_genes_found_in_Family_A_21_genes
Caption: like their minor allele frequency (MAF) (<0.02), location (coding regions), and their pathogenic effects (**Supplementary Table 1**)  Click here for additional data file

Genes (13): HLA-B, MAP2K3, PLEC, DUOX2, C1QA, FPR2, ASCC3, LAIR1, HLA-DQB1, EHMT2, NLRP8, ZFPM1, KLRC2
Column: Data_Sheet_2.docx-3-Innate_immunity_genes_found_in_Family_B_13_genes
Caption: like their minor allele frequency (MAF) (<0.02), location (coding regions), and their pathogenic effects (**Supplementary Table 1**)  Click here for additional data file

Genes (11): CCNE1, ORC1, PSMA8, CD3E, POLR2A, RANBP2, PPP2R1B, FBXL7, WRN, IL1R1, EXOSC6
Column: fped-10-837957.nxml--Unnamed_1; fped-10-837957.nxml--Unnamed_0
Caption: (MAF ≤ 0.014) spanning 4 hub genes (IL1R1, CCNE1, EXOSC6, and ORC1) were identified (**Table 3**)  Rare coding variants of the hub genes from WES–GWAS protein networks of families A and BFamily AEXOSC6CCNE1ORC1IL1R1Family BPPP2R1BFBXL7PSMA8POLR2ACD3EWRNRANBP2

Paper: PMC8882628
